Gene lists read by software from the paper's tables and supplementary files (Rummagene). Names were converted to human gene symbols, whatever the organism studied; row order is not kept.

Genes (558): PSMD14 RIPK2 RAE1 SIGLEC5 POLD4 PSMF1 TNRC6C FANCB RPL26L1 ALG9 COL3A1 PLA2G2E ETS2 DTX2 CLCN4 EPHA2 CD300E H4C8 JADE1 SLC7A5 TUBB3 KLB RAD51 COL7A1 STARD10 TAF12 YWHAQ CHERP AQP5 MAPKAPK3 FGF23 USP21 MTR TUBA1B SEC24C H3C14 SLC25A11 VPS53 NUP37 FGF3 BPI POLE4 RNF2 SLC6A19 DCTN6 SLC25A17 B3GAT3 CSNK2A1 UBE2H GNB4 CTH H2BC13 MAPK8 PRKAG3 CIDEC ITGA2 HNRNPF VNN2 STAM2 PHC1 FOXO6 SMAD2 AGO4 TUBA1A PSME3 AP1S1 CREB1 MCM7 LAMC1 MOGS PRKCA PELP1 LIMK1 RXRA ADCY9 CHST7 GNG11 BRAF UBC ATM SLC2A2 TRIM72 PTGES3 PPP2CA SNRPA1 GTF2H3 CD40LG ARRB1 RAD9B RAB30 NDUFA1 APH1B TERT HNRNPM GDF2 INPP5E PYGO2 PHC2 NANP SCD LIG1 CHD3 ATP13A4 WIPI1 B3GNT7 TCAP ANAPC15 RNF19A POLR2L RHOG CCNT2 ATOX1 NUP54 ADCY2 CDK4 LARGE1 EIF2B1 GATA3 ALOX5 RET CDC23 EP300 DNAJB6 NME1 H2BC1 TLE5 CYP8B1 DLL1 NCOR1 LDHA CEP70 HSBP1 SEC13 LRFN1 ARHGEF9 ACSS2 MFN2 NUP58 TNFRSF1B THBD ACTA2 HBEGF FGF1 CFL1 TIGAR POLE2 AGO3 RASGRF2 PGAM2 OTUB2 XPO1 H2AX CCNH RRP8 RAN POLE KLHL22 OSBPL5 DDB1 TUBB8 CASK AP2M1 RPA2 CYFIP2 KCNK2 NRP1 CDC34 H2BC21 GFER SNAP25 EGFR COL1A2 YAF2 MYBBP1A CLTA ECSIT MFGE8 TNFRSF6B ADCY6 PSMA6 MAP2K2 DCP2 CALM1 NEFL DR1 IFNA4 PSMC1 ADCY1 TUBA8 HS6ST3 ACTN2 THOC2 FGB PSMD10 NUP205 CCNC MAPK1 PDS5B MYBL1 PIK3CA NT5C1A DHFR EIF4G1 KLHL12 NUP133 KRAS ATP6V0D1 PNLIPRP2 GNAT1 CEP164 ADAM10 CASP6 MAPK14 GNG12 SPTBN5 MYL12B OTUD7A AP1M2 TRPV1 WIPF1 PRELP OR3A3 BCR FABP5 SLC35A1 PGS1 DENND3 IFNA8 FIG4 FGF17 CDKN1A CHRDL1 ABCD1 F2 FGF10 TNF PAK2 CDH4 PSMD3 MTRR ITGA6 CLCN6 H2BC5 COG4 TAF1L GTSE1 TAS2R50 GSTA4 SLC7A6 SNRPE FBN3 EGR1 GNG10 PTPN11 RRAGA EPHX2 TGIF1 PLCB2 MC2R CNKSR2 NOP58 ATP6V1B1 PBRM1 BCAR1 MAPK11 ATF2 TUBB1 UBE2D1 PPM1F POLR2G SKIC8 TCEA1 KCNJ6 CDH13 TAF1A CYP1A2 PLPP3 PSMA7 NOTCH4 DYNLRB1 ORC5 RANBP2 KCTD15 YWHAE ESR1 FDPS PSMA2 SCG3 GTF2H1 SNRPD2 NAALAD2 XIAP TP53 CENPN LOXL4 CCNA1 NUB1 BSG POLR2E HDAC4 COMT RAD51B PARP1 CTSV DERL1 GDI2 NBN HSD17B11 TNPO1 CRLF2 FN1 DKC1 HSPA1B POLR1B SNAP29 UST DNAJC3 NUP155 EFNA4 PRKAR2A SLC13A1 COPS7B RNF135 POLD2 UBB MDC1 ALMS1 BMPR1A AMACR TAF2 SPRY2 AGER ING2 COL22A1 GTF2H4 SLC5A5 RFC4 GNB3 NCOA2 CCT3 TPX2 GGA3 C5AR2 RANGAP1 CRCP FXR1 HGS ABCC2 RXRG SNU13 PSMC5 H2BC11 SBSPON SKP1 PBX1 CLDN4 DSC2 SEC31A CHST2 ORAI1 ARFGAP1 GPC1 MED13 ICAM3 ARF1 CASP3 IL17RB CAV1 H4C16 NUP153 SPOCK3 STRADA HLA-A FGF2 GNG2 RHOC BTBD1 SCN3A GNB2 UFD1 PIK3C2G NUBPL COLGALT1 CTNNB1 CLTB MAP2K6 DUSP3 CDK2 NUP85 CUL3 INHBA VAPA GRK7 SCN10A TXNL4A PRIM2 SLC25A14 AARS1 IL6R MT-ATP6 NFYB CTSG HDAC6 PF4 YARS2 SOS1 H2AC18 RPS27A RCHY1 MUC4 ABCC1 HEY2 ACAA2 ABI1 SPCS2 RUNX3 RIOK3 SRC SUV39H2 LAMB3 NUP42 RACK1 DTL THBS1 GLB1L NFKBIA H3C4 VWF BRIP1 ATP6V0A2 PRKCQ ABCC9 NCOR2 PCSK9 RPL5 RAB33A FGF18 TUBB2B H2AC1 FNTA AKAP5 SPP2 GTF2H2 NDC1 ELL3 NUP210 CBL CHMP4A EXOSC3 APOA2 DEFB108B STK11 CENPM MRPS2 ASIC1 FGF4 RPS24 VIPR1 PSMA1 PSMD9 LAT KCNAB1 JAK1 SLC14A2 NCOA3 CREB3 MAP3K8 RBX1 SEH1L PSMB2 CCKBR MT2A MAPK3 RPS6KA5 RAB3GAP1 GNGT2 NELFB TRMT61A CDC7 NOTCH1 RBBP8 CAMK2D CAMK2A HSPA8 PPP2R1B ERBB4 PRKAB1 EIF5A2 PSMA3 TUBB4B WIPF2 NDST1 DEFB106A SEC16B POLR3K PSME1 PPP1CA PDGFA CDK1 NUP88 PPARG ST3GAL3 MCF2L MYO9B GNG7 KIF1B TFDP1 RAB6B IFITM3 FOS CASP1 UBA52 POLR2K PIAS3 CYP7B1 PLCB3 DHDDS POT1 POLR2D RFC3 GPR143 ACD MET CCND1 ADRA1A PRKD3 TPD52L1 DRD5 PARD6B NAPA COPZ1 DDO CHST14 CASQ1 AGPAT2 AGMAT PSMD5 LYPD3 ADCYAP1R1 ENTPD8 H4C11 KCNK17 ITPR3 IKBKB TUBA3E ACSF3 CCT8 GAPDH TCF4 IL2RG GRB2 RHNO1 PSMD11 S100A8 UNC5D TUBA1C MIB2 MGA
Column: medi-104-e44002-s001.xlsx-Supplementary_table_6-Gene_28

Genes (554): DUSP3 DYNC2I1 HACD4 GAA MT-ATP8 SDC2 CARM1 TXNRD2 THBS1 PSME3 POLK BMI1 PPP3R1 FGF4 CYP27B1 B3GAT2 RAD17 PCK1 GJB1 FRS2 ALMS1 KCNJ15 FMO2 DSG3 PLCB1 RPN2 RAB3A TLR8 HSP90B1 TUBA4B VAMP2 POLR1D FBXW7 TAF12 H3-3A NR1I3 FRS3 KIF20A HSD3B1 UBA7 LDLR FGF1 TUBA1C ALG6 AKT3 LPAR2 SP1 YY1 TGFB1 LYN PPP2CB KCNK6 NMT1 PSENEN PSMD14 FZD2 ACOT8 SLC17A7 TRIM25 GDA RPS10 ARHGEF11 TAF11 TGS1 ICE2 AVP GCK SMC1A PPP1CC NKX6-1 PGAM5 DNM1 PSMA4 TACR1 PRKACG RNF2 SLX1B CARD9 SMC4 MMP9 NRN1 RFC4 RPS12 TNR HSD3B7 UBC FCN3 GNGT1 FBXW5 ATP6V0C RPS27A NOS3 PIK3R2 TNRC6A GPC3 NUP54 SGPP2 MCCC1 FGF16 CYTH4 WAPL KCNAB3 CHST1 PICK1 MBD4 NR1H3 PSMC6 FLRT2 CHUK NME2 PSMD3 FGF6 MAP3K8 SDC3 CACNA2D1 H3C4 CSNK2A2 PSMD10 LRRC4B DECR2 RAD9A COL9A1 NUDT12 RNLS KIT SCN8A MAPK1 ALDH1A1 FOXD3 EXT2 CCNA2 CLINT1 TBC1D24 PGA3 TUBB4A NUP210 ABRAXAS1 COL24A1 NUP98 PFN1 POLB SYMPK OSBPL1A P2RY10 GNG7 CSTF2 COX6B1 MCFD2 FGF7 GTF2H3 PSMD9 ACTR2 LILRB5 DNA2 PREX1 GP5 GNAI2 H2AC7 PRELID3A FGFR3 POT1 DMAC2L IFNAR1 SOS2 SEC22A MMP7 ADAMTS8 CFL1 GAB1 TFDP2 NUP205 TSFM BAIAP2 RPL3 ZNF521 NUP42 XPC LRIG1 LPIN3 PRKACA ITGB5 ADAMTS16 DEFB105B LIN7C ZC3H11A KAT2B ST3GAL2 NECTIN4 CYP11A1 ITGAV UBA52 GNG5 GATAD2B RASGRF1 CDH5 TUBA4A RANGAP1 POLR2L SAP30L KBTBD7 GNAT1 HDGF ETFB VASP LIN37 GNG3 ATRIP EXOSC3 COPRS NUP58 LOXL3 CALM1 AGRN HMGA2 KIF3B ESYT2 PIWIL2 GNB1 SEC13 MUL1 H2BC13 PSMD8 CDS2 PIK3CB RTF1 TFPT DCN H3-3B RASGRP1 DES RRAS AMBRA1 NUP35 H2AX CCND1 ANAPC4 ALAS1 PRKCD COL5A1 ADAMTS15 ANAPC15 NUP93 CDC20 DCTN6 NUP88 IFT74 RPS6KA4 GLP1R RUVBL2 XPO1 WARS1 PLXNA4 RAB30 MCM7 HOXD1 TUBB4B SUPT7L STAG1 SUZ12 ACTN1 ENTPD4 MRPS18A HRAS CDKN1A SLC41A1 PPP1R12A TDG F2R SLC35B3 KCNJ11 SLCO1A2 TAF5 SOX17 UBE2D3 ACTR8 FBXW11 GDI2 PDP2 STAT1 NUP153 GTF2H5 H2BC5 PSMB5 NRAS CDK9 PSMB7 H4C16 TAL1 PRKAA2 ADCY2 SEC61A2 NUP155 RAD51C FGF17 PSMD7 PPP2R1B INHA SHC1 ATM SLC38A2 GTF2F1 NRG3 MTMR6 CCT2 TTLL6 RPS25 RPS15 SLC29A4 GFRA2 HSPA1A MCF2 TERF1 E2F1 PMVK PIP5K1B SETD1B LMNA RPS6KA3 HDAC2 TNRC6B SIN3A DYNLL1 CEP72 TRPC1 GNG12 GJB3 KLB CCT4 RASAL2 EFNA3 SUPT5H IQGAP1 TFAP2C CEP164 MYC LPCAT2 COL11A2 NUP214 UBB GLB1 CXCL12 FURIN ADCY9 ALG2 NFKB1 PLCG2 PSMB2 PSME2 AP2A2 GRN DPEP3 ATG101 PPP2R5E CAMK2G CD80 PSME1 PARN MYO5B MYO18A ATP2A3 NCBP2 ACTR1A PTPN11 GORASP1 RBBP8 RAP1A DDIT3 DDB2 MDM2 MYL11 BRAF DGAT1 NDUFA10 CYP8B1 ERI1 MTMR4 GNB5 PSMA2 RBBP7 SUMO1 TAS2R14 PSMF1 TAB2 PPARA H3C8 MTX2 PGM3 KDELR1 SMARCA2 PLA2G4B RAB6B MCM6 CILP CENPX PIK3R1 SEM1 RPS2 ATP1B2 NDUFAF6 COPS6 SKP1 MVB12B PSMD11 PFN2 LEO1 HSPB1 CES3 CHD4 LCK ADAM2 URM1 TCF7 VPS54 ABCD1 NBN IKBKB TRPV4 POLE3 SNRPB CLSPN ATAD2 EGF CUL3 TUBB1 CLVS1 HES5 IL23A LPA MSN PSTPIP1 FOXO3 TPI1 ADCY3 IL17A TNFSF13B COL4A6 RAP1B TUBA3D RFC3 SF3B4 NEK2 GNG2 ARF1 SLC7A5 NFKBIA OPN1LW POLR2K PSMC1 MAP3K7 FN1 ATP6V0E1 PHF2 ARSK SIRPB1 TIMP1 NGEF NFIA SLC36A4 GCG SRD5A3 KLRK1 PSMD5 MAPK13 RASGRF2 OR7G1 OPRM1 S100A7 ABCD4 ITGB1 ECI1 TRIM24 PTPN6 ATP6V0B NOL11 IPMK COL1A2 MEF2B FEN1 ECT2 CAPN6 PIKFYVE PDPK1 HSPA6 GTF2H2 RNF139 PIK3CA AGO1 RANBP2 MRE11 FBXO7 CAT COL2A1 ATF2 H2BC12 OTUD7B IKBKE H2AC18 SEH1L NUP85 HOGA1 MAPK12 CA1 FGD3 PPP2R1A PLA2G1B MED31 MEF2D ADRA1B ERBB2 KPNA3 RAD51D MYO9B TAF1L PPP2R5C PEX10 GTF2F2 H4C8 SIGLEC15 SUCLA2 NCOA1 TNKS FBP1 FGF22 GALNT3 PSMC5 USP7 AGO3 RANBP1 CCT5 PDS5B POLE SSRP1 MMP1 GPS2 EPGN CDK1 GSTA3 TRIO GSN IRF1 BID MAPRE1 DEFB128 PSMC4 CASP7 CXCL1 CLDN9 POLR2E GRB2 SNX9 QPRT CYP2R1 AMD1 RBM22
Column: medi-104-e44002-s001.xlsx-Supplementary_table_6-Gene_29

Genes (534): DUS2 CEP43 EDEM2 PSMA2 SDCCAG8 KIF3C ZRANB1 PSMA4 CCNT1 RFC5 ADCY5 MIS18BP1 CSNK2A1 SEM1 ADAMTS20 NR1H3 RAD18 NFKBIB CNKSR2 F2 MCM5 KMT2D DEFB131A INS GRK1 BCKDHA SMURF1 FLNC ATP5MF TP53 DSG1 RBX1 BNIP1 PLB1 NXF1 NUP210 FZD4 LAMC2 POLR2F PAK2 SNAI1 SP1 TBC1D13 MMP20 PPP2CA F8 TFDP1 HOXD3 TRIM35 GNB4 IFT52 PDIA6 PSMA7 P3H1 GRB2 FGD1 TUBB1 MMP9 WRN H3-3A MYC SLX4 USP48 GFI1 SOS1 POLD1 PSME1 IKBKG PARD6A WASL POLR2H PSMD7 SMC3 CCR6 PIK3R1 RBM14 CDC25C RPA3 ADCY1 MARK3 CSNK2A2 PCCB TUBA3C GATAD2A COPE TUBB6 RNF111 ABI2 CHAT PSMD9 TARS2 ACSL5 PGK2 GATA1 PSMB2 COL5A1 CLDN23 LCK ARHGAP5 EMD GSPT1 YWHAZ NCBP1 NAMPT PSMF1 TGFB1 GAS2 SLC27A4 RNF168 PSMA3 TOMM40 SRC H4C16 EPN1 NT5C3A H2AC7 MGLL LHB OR2M5 SLC15A1 SPTBN1 ATG4C GNAL MCF2L SEH1L ASAP1 USP9X PPP1R3C ATP5PB SF3A1 PIK3R5 SLC1A1 GNG2 CCNB1 FBXO6 RPL22 PPM1L EHMT1 GNG10 AP1S2 ITGA1 RPS6KA5 INO80E AKAP9 ARHGEF26 UBA7 MAPK3 RCC1 SEC24B MVD RPS6KA1 SNRPG NKX3-2 MLH3 TBK1 NEIL1 PRKCD JAK1 CDK9 FRAT2 PDGFRB ST8SIA2 SH3GL2 PARP2 PRKAR2A SCNN1A UTP3 MBD2 H2AC18 KLHL20 TAB1 ADAMTS19 HSPA1L SLC16A3 KIF1B DNAJC3 GTF2F1 RORC GORASP1 POLE3 RPL21 HGS CYP26A1 KLC3 VCP GOSR2 DYNC1I1 GNAI1 ADCY9 EXOSC4 PLEKHA3 DNAJC6 RANBP2 PCNA NEK2 HNF4G HIP1R PRKAB1 IFT27 CYBB GNG7 GNG4 SMURF2 RPA1 KSR1 DYNC1I2 TGFB3 CHMP2B ZW10 PGA5 CSGALNACT1 NCOA2 RPL24 H3C6 RAB32 GTF2H2 DYNLL2 SLC17A5 NEURL1B POLR2A LAT FBXL5 RASAL2 NAXD B3GNT4 CYP4B1 LCLAT1 NCKAP1 TNFRSF10A PSMD14 ATP6V0A1 PPARGC1A SNRPB CYP26C1 TPST2 PPFIA1 LRRC7 H2BC5 POU5F1 DNAJA4 PSMD5 PSMD10 JUN KIT MVP LTF PSMB6 TPR FTH1 TSC1 ARHGEF6 NRAS ABCD1 CACNA1D PLCG1 TSPO PSEN2 FBLN1 OGDH NEB NAPB ASB1 ATP6V1A PRR5 MAPK14 GTF2H4 EEA1 ULBP2 COL5A2 ANO8 NFKB1 CAMK2A SMARCC1 CCR1 AGO1 WNT6 NANOG UBE2I MAPK12 POLR1E MAPK10 POLR3A HEPH POLD4 ITGAV CDH1 PEX5 NDUFS2 CCNE1 SUMO1 RIOK2 KCNK10 WIPF3 TUBA1B DEFB106B ELANE SCTR ZBTB35 ACOT12 NPDC1 TUBA1A STAG2 REG3G CRK CNTRL KCNS3 FGF3 NUP85 CNOT9 PIP4K2B AAK1 KDSR NUP107 OPLAH TNRC6C UBB TAS2R13 HS2ST1 ALDH2 ATP8B3 NUP43 OR12D3 HDAC1 CEP72 DCT FN3K P4HB CALCRL SLC41A2 H3C15 KANSL1 RPA2 SHB FGF17 FANCF ADRA1D COL8A2 CYP39A1 CDC42 TIMP1 PRDX5 PTPN11 TUBA4A MYBPC2 SEC13 ANAPC15 PRKCA COX6B1 SMARCD3 CSPG4 NUP35 PSMA6 MED20 WWTR1 H2AX NUP93 GPC2 GDNF SERPING1 IL17F NUP214 LCAT COL4A2 GTF2E1 EIF3L GSTO1 MAP2K7 ALDOC H2BC26 PSMB7 MAP2K6 PSME2 PTGS1 SLC36A2 YWHAB ESR1 STAT3 ATP6V1G2 CDKN2B PRORP RAB41 THSD1 BDKRB1 PCSK2 HTT MAML1 RAP1A NELFB ELL GLS2 CAMK2D COX4I1 NPY KCNC1 NSD2 HMMR SLC1A6 DUSP3 VAV3 PIK3CA PSMD8 AP2A2 CCT3 SRRT MYO6 GSK3B DAAM1 GOLGA4 TALDO1 GNGT2 SUMO2 INO80D RPS16 BMP10 PSME4 SEC61B CRLS1 RBBP4 RABGGTB SMPD1 UBC CAMK2B NDE1 TAF7L UACA PSMA1 MAPK7 CENPS DLG2 PITPNA BRS3 DLL1 KIF11 GNG3 HES1 RPS11 ADAM10 NUP205 ST3GAL3 H2BC12 COL7A1 CADM1 KAT5 NELFE PSMC6 ARSB PLXNA3 GABBR1 CLTB IPO5 WWOX SH2B2 INPP1 CDT1 SERPINE1 FURIN RB1 ZNF839 TAF1L SHC1 YWHAH CDKN2C FGF5 NCK1 PSMD11 ST8SIA3 FIP1L1 VAV1 MAN1B1 CYP1A1 CDH18 KDELR3 NUP58 H2AZ2 CCL22 NEO1 HUS1 IRF3 SKP1 MRPS7 SUDS3 ARF6 HDAC8 TTLL11 POM121 RNF34 HSD3B2 GNB1 CTNNB1 FGF8 HSF1 ENTPD6 CENPI PRIM1 FBN2 GPAT2 APP GIT1 RDH8 GRK2 YES1 IFNA5 H2BC1 NCOR1 SDC1 H2AC19 GALNT14 SYCE2 EIF4A3 GJB5 IL6ST RPL23 TUBB3 CREB1 AURKA ANGPTL8 LPIN2 AKT1 BRAF CRABP1 ENO2 GFPT2 NUP54 BARD1 POLR2K H2AZ1 RXRA ELOC SRSF7 SPTAN1 PLCG2 PDPK1 UBA52 AGO4
Column: medi-104-e44002-s001.xlsx-Supplementary_table_6-Gene_30

Genes (522): MEF2D HS3ST5 FBLN2 RPS8 SLC38A3 FAAP100 UBE2J2 CXCL2 SLC26A4 KIAA1549 ACTG1 DSC3 CUX1 KIF3A NR1I2 TUBB1 RRAGD PSMB5 CCNB2 NDUFC1 KAT2A BIRC3 ACTB SRI TP53 COL3A1 PSMA4 NT5C CHMP4A NAPA POLE VDAC1 PXN NBN HSPB1 SLC1A3 NPL ELOVL3 KCNA5 H2BC11 XPO1 RPL5 SRPRB CASP4 CYP1A2 CENPT HSPA8 ENY2 NOD1 MCM5 MAPK14 H3-3A COX7B ZNF582 MMP17 PSMC6 CDK7 KNG1 CDC20 PTCH2 MAPK3 UBE2A B3GALT6 FGFR4 ATP6V0A1 B3GAT3 PDHB HGS PEX6 MARK3 HSPG2 ALG5 CCL2 IFNA16 L1CAM GRAP2 DNM1 TNFRSF17 CALR PSMD3 EYA1 MLYCD TMF1 BRIP1 STXBP2 HAUS4 TAF4 ELOVL2 MAP2K4 BGLAP APOC2 CCT8 NPM1 LCN2 RTF1 GNG3 COX7C HLA-E HSPA1A CDCA8 TIMM10B MMP13 RIC1 UBE2V1 DROSHA CCL17 H4C3 HOMER1 PSMD10 TRIM25 UBE2Q2 GNG5 ISG15 ARG2 VTI1A RPS4Y1 MRPL18 COPS7A CALM1 CPT1A CHEK2 CTBP2 FFAR1 NUP62 AGPAT3 C8A PTEN SUPT5H FGF1 FBL HDAC1 TGFA H2AC6 ATP5PO PSME4 NUP214 SDK1 FKBP5 PSME3 SEC13 SNRNP200 PHF1 CLASP1 PCLAF LRRFIP1 UBA52 ITPR2 PSME1 PGAM1 SYT5 RAB3GAP2 PPP2R5C TP73 NUP210 RTN4 CEP70 FGF3 KCNS3 PDCD4 ENTPD7 THOC6 SNAPC3 PRDM9 TIA1 B3GALNT1 GNG2 H2BC26 FNTA H2AC12 SPAM1 MAPK11 PRODH2 SLC8A3 RPS27A BRCA2 PFDN6 NOP56 ICAM2 GNG10 PITPNM2 KIF21B XRCC1 H2AZ1 ADCY5 PLCB2 AMER1 DFFA PSMD14 STAT3 ADAM17 PSMB2 GINS3 CSF2 NCOA2 TAF1A RLN1 TLE4 CDK2 SCARA5 ESR1 PSMA5 NRG1 EREG STAT5B EIF4E ENO1 SYNE2 PRKACB SLC5A8 DKC1 VAV1 SMG7 PIK3R3 PSMC1 GFRA2 PKN2 HTR1A LGMN TUBB8 CCNT1 SUMO2 GALE ITGA8 ITGB6 PHC3 SGMS2 NRAS LCP1 AQP2 RFC4 CRIPTO PCK1 MCM3 PSMA2 PSMC4 ADAMTS7 PARP1 FARS2 ABHD12 GP5 H2AC7 PPP1CC CD86 SLC8B1 YWHAB POLR2K HYAL1 LPIN1 H3-3B EXOSC6 RAF1 ABCG2 RANGAP1 CEP250 PLCG2 BTRC TUBB6 ACSM6 AREG POLR3B MTR EEF2 MDC1 CUL4B MCF2 CNTRL CAPZA1 ERLEC1 TRAP1 ARHGEF7 ARHGEF11 TALDO1 IKBKB ARHGEF6 NDC1 SGSH CHRNA4 DSP UCHL5 FRK FGD3 NUP58 IFT22 HS3ST3A1 PSMC5 PSMA7 NUP98 CHD3 KAT6A H3C14 CHMP3 MCM10 PSMB6 PSME2 TGFB1 AKR1C1 E2F4 RAN LCMT2 PIK3R2 PSMD7 AP3B1 NFKB1 POP1 RAB1A WDR36 NGF CDKN1B PSMA3 ZW10 EIF4G1 UBC VKORC1 MYBPC1 RAD51AP1 FGF2 TRAF2 CAMK2A RTP3 CNN2 TFDP1 CENPI CRYBA4 KCNG3 ADAMTSL1 STAG1 GRB7 PPP2R5D SMURF2 GSTA5 MAP2K1 POLR2C ARRB2 SNAP91 PTGES2 AKR1B15 EGFR EFNB3 VAMP4 MAP4K4 GCG DPY30 CACNB1 DYNC1I2 SRSF4 POLA1 ORMDL2 FASN PTPRU PMAIP1 COL6A1 RPA1 RPE65 RBPJ PPARG SFTPA1 MAOA STAG2 HTR2A CACNA2D3 AKR1C2 PSENEN SOS1 DYNLL1 TNN VRK3 OPRM1 AADAC GTF2H5 XRCC2 WNT1 SLC25A6 CDKN1A POMC SF3B2 NTRK1 DYNC1LI1 TBC1D20 SMARCA5 ERLIN1 NUP35 SEH1L HLA-DPB1 POLL COL4A3 CX3CR1 H4C8 CYP26A1 CAV3 ERCC3 APOBR SUPT4H1 MRPS26 PML APOE TNF CDKN2B ELOB CCT2 RARRES2 IRF5 GNAT3 NFKBIA TUBA1C GPS1 H3C11 SEM1 RELB TEX101 SLC4A7 BRAF DDX5 TSC1 RBX1 CLCN2 NDE1 SYNJ1 NMRK1 GORASP2 MED17 CCNA2 ADAMTS14 MPC2 B4GALT5 LPO PIK3R1 KIF20B LPCAT4 NCSTN MOV10 LAMA5 PSMF1 H2BC12 ABLIM2 SRC PRKAR1B EPHA5 CREB1 SLC31A1 P4HA1 RAB36 CHAC1 PDE10A NT5C3B H2BC15 H2BC5 PSMD9 CTSC PCNA FZR1 DEFB132 TAS2R41 DNMT3B SERPINA1 PRKAG3 ADCY1 PIP5K1A SHC1 MSLN AJUBA MAP2K6 CTNNB1 ATP1A4 ATP6V1E2 GAD2 DLG4 ST6GALNAC3 PPARGC1A LAMA1 RHNO1 CRTC3 TUBB4A PRKACG FBLN5 GRIN1 B3GNT3 TRIP11 VEGFA BECN1 RPA3 FBXL5 AGPAT4 UBE2D3 CAMK2G PSMA1 TYK2 VAMP8 HDAC6 GJB4 GNAI3 SLC1A5 F2R NDUFV3 MMP15 APH1B NUP88 RGS9BP DUSP2 FGF18 ARHGEF16 ERO1A HSBP1 PSEN2 EXO1 DEFB107B MCM4 ITIH4 RAD23B RPL3 BET1 MND1 POLR2D SNRPD3 NUP205 COL6A5 NOTCH1 IL15 PPP1CB AKT1 AP2A1 JAK1 RUVBL1
Column: medi-104-e44002-s001.xlsx-Supplementary_table_6-Gene_31

Genes (491): PRR5 UBC CREB1 H2BC1 HYOU1 SLC10A1 H2BC12L APOA5 TFIP11 HTR1F FCGR2A CNOT9 FZD8 VCPIP1 PRKG2 RAC2 IKBKG DHDDS AP1G2 RPS25 MLLT1 MYH6 GNPDA1 F5 TUBGCP3 EXOC4 ARHGEF9 CDC37L1 PRKACG MDM4 POLE4 H2BC26 NAGK H2AC6 PPP2CA USP43 SLC5A5 RAE1 AHCYL1 YKT6 TRIM24 NDC80 MBTPS1 GDNF IL10 SKIC8 HEYL DYNLL1 ANXA2 DEFB105A BIRC5 PPP2CB TUBB6 NCBP2 NAT10 NEU4 RAD9A MLNR SKP1 FGF19 RAD21 DEFB110 CDK9 TRIP11 H2AC15 GLI1 CLASP1 UBB CDKN1A CCNE1 COPS5 ELOVL6 PCBP2 GPC5 MAPK3 CHMP5 SEM1 ATG14 ERF CENPT FANCA ATR PSENEN BAG1 PKN3 PDE8B DNASE1L1 HLA-DRB4 NUP210 RIPK2 KCNC3 HSD17B8 HDAC3 CYP21A2 FUS SIRT4 KLC3 TBC1D1 NUP155 PPP2R5A RFC3 SULT4A1 TUBAL3 PRSS1 H2AC18 DUSP4 H3C15 KCNJ9 CHST6 UBA52 ADAMTSL5 COL4A6 COL11A1 H3C14 EPC1 NRAS TRMT1 NBN CUL4B ATP8A2 NCKAP1L PAQR3 RBX1 GNB2 PLCD3 TP53BP2 PSMD11 CUBN SDC2 OTULIN NAPG PITX2 PSMB5 CACNA1F SLC22A7 TBC1D8B NRG2 GTF2F2 NEURL1B PHF20 PSME2 C1QC RGP1 TIPIN NCKIPSD GATAD2B ARPC3 RASA1 GRIN3B CXCL10 PSMA3 PLCG1 CAMK2D RIOK3 UCP1 EIF3D SRRM1 PIN1 SEC13 ARF1 PDE1A ALMS1 PROS1 PSMB6 DLG1 SRC PSMD7 EIF2B4 TUBA1B PRIM1 GNG10 GTF2H4 KIF3A SDHC AP2A1 VCL MLST8 RANBP2 PEX3 GTF2F1 INO80B AGO1 PSMA2 NLRP4 KITLG FRS2 PTGES UBE2K CRY2 FGF17 STRN HSP90AB1 E2F3 PPP2R5D H4C8 RPS19 PDE3B PSMD3 BCKDHB MBD3 MTRR CCND1 MFAP1 NELFE RARS2 CNKSR1 SNAPC4 PARD3 FANCI FGD1 MTA2 NOTCH2 SLBP SLC26A3 TRIM14 BLZF1 PSME1 ADCY6 BLM STAT3 LMNA HEPH SCG3 EPHA1 PGLYRP3 TXNRD1 LAMTOR5 FGF11 RAB14 KDELR1 PSMB2 NHLRC1 PSMA5 CPM CTNND1 SLC2A1 GALNT5 APOA1 POLR2K ERBB3 NEDD4 COL6A2 H3-4 SGIP1 CAPZB POLE2 TRIM21 KSR2 TBP DCTN5 DNAJC24 MAPK10 YWHAB KIF20A NUP35 PAK2 APOC1 OPRK1 PSMB7 VAPB PRKAG3 NDUFA2 COPA FGF23 TRPC3 PSIP1 FBXW7 TBX5 STXBP1 POM121C PPP6R1 RNF5 SPO11 LOXL4 BABAM2 RPS10 PLK2 PCCA F2 PSMD9 RHOA ITGA4 USP6NL PSMA7 COL6A1 COX7C RAP1A NUP43 GRM1 CAPN15 ST6GALNAC4 GPIHBP1 CEP250 FXYD4 OTUD7B SLC2A9 CDK7 TSLIG2 COL18A1 IL3 CHUK H3C12 NINL CSPG5 TUBA4B MYH10 ACO1 CDKN2A CBL SOS1 KMT2D PCYT1B CYP4B1 BAG2 NDUFAF2 APH1A GLRA2 GSTK1 RAB8B H2BC5 FBXW2 PSMD10 FGF7 NRTN COL1A1 DYRK2 CDC25A ARHGEF4 PRMT1 RPS6KA2 KIF18A OS9 POLE3 H2AC25 MED1 MDM2 OSBPL8 STUB1 DSC1 PIK3R6 RNF111 SPTSSA MAMLD1 PPP2R5B AP2S1 PSMC1 CEACAM1 ASH2L ATP6V0E2 PEX1 ATP6V1B1 FBN1 FMOD UBL4A CCAR1 NUP42 TAS2R40 RPS27A CNGA1 RIMS1 ALB LIMK2 SLC25A29 MRPS12 CDH15 PSMD5 FLOT2 MTOR IL17A FGF16 RPL36 F7 CHST9 MNAT1 POLR2D H2AZ1 WFS1 GAB1 TUBA3C PTF1A RFC5 H4C3 STX5 SOCS6 LRP2 PSMA1 GALNT10 SDR16C5 TP53RK PSMF1 POM121 SRSF11 H3C1 TGIF2 OCRL PC SLC33A1 SESN1 PPP2R1A CCNH NFKB1 PSME3 ADAMTS12 NCOR1 PNPLA6 COL3A1 HJV REST ITPA PMAIP1 MPIG6B TNS4 GNG4 TRADD KCND3 RPA1 PLD6 KLRC2 CCL20 AGMO CDK2 COL2A1 PDE6D PTK2 NR3C2 PSMA6 GHRH RAN NUP62 HS3ST6 RAB20 PEX13 SKP2 SH3KBP1 RING1 MAPRE1 PSMC6 SGK1 AGO3 HRAS HNRNPDL WNT11 NUDT16 SNAP25 ACTB MYBL2 ERCC3 NR6A1 POLD2 ABCC1 NTSR1 PRDM9 MDC1 FBXO5 NR1H3 GNG13 AP3B1 CBX2 RPS16 SH3GL2 PSMD8 GLP2R WASL CENPE WASF1 COL10A1 PRKCB ROPN1 CBX8 CEACAM5 GJD4 NUP107 OR1Q1 POLR2H GCGR TIMM17A POMC GANAB GLB1 PIK3R1 MX1 PSMD14 NFKBIB DGKD SYT1 YWHAH AKR1C3 ATP12A RPA3 TERF2 NUP37
Column: medi-104-e44002-s001.xlsx-Supplementary_table_6-Gene_32

Genes (514): EPHB1 HTR1D PSMD10 STAT5B ST6GALNAC4 FXYD6 ALYREF ARPC4 ANK1 MAPKAPK3 KRAS H3C15 MYL6B EGFR NUCB1 NFRKB OSTM1 ELK1 SLC6A14 G6PC1 ARHGEF11 CDK6 ASB2 POLR2G H3C12 NCBP1 H2AJ SLC18A1 MTARC2 RANBP2 DPM2 LYN CHD8 ERCC3 F2 SAP130 ADAMTS1 CASQ2 TUBA8 FGF6 DOCK8 C1R KCNH6 CNOT12 CNOT4 UQCR11 DUSP7 NEK2 SEM1 RUNX3 PFN1 BRMS1 CLDN15 CRHR1 SLC2A1 SSR1 RTN3 PTK2 MAP2K4 NUP153 PIGC TBC1D16 TTR GTF2H5 KPNA2 PIK3R1 COL24A1 MUC15 POLR2C ESR1 ATP6V1F SOS2 PSME4 FGF16 ETF1 DEFB107A MAP2K2 PSMB2 XPO1 TSNAX NECTIN2 TUBA1B NUP62 PLCG1 POP4 PYCARD PIK3CA AKT1 CCNC GK2 TOPORS RCC1 MAP3K8 TRAF6 LCP2 NUP88 ERI1 NUP205 RPA4 KMT2A RPS15 HELZ2 BAG4 GALNT3 CRTAM ANXA2 CSNK1A1 TFDP2 UBA52 CXCL11 AGO4 AQP4 MTOR WNT11 IL12A SLC25A10 MAPK1 NCKAP1 TNFSF8 RIGI SMPD3 NELFCD BIRC5 FGG KCND1 HLA-DPA1 RNF2 EIF5 LEF1 NRTN FABP7 PSMC5 AKT3 CSF2 PSMD9 TERF2 CTNNA1 AKT2 JAK1 TUBA3E STX17 COL5A3 PRKCE VAMP2 TUBA4A POLK PMEPA1 RPA2 FANCM H2BC1 OR1K1 GJC2 EPAS1 ACSBG1 TUBA1A CPSF3 NSD1 RPS3A ATP6V0B PRSS2 PSMD7 RIPK2 BHLHE41 PARS2 TAF12 PSMA3 ADAM12 HSPG2 SMC3 H3-3A PSMD14 NUP54 FDX2 LHB PSMA1 PIN1 SAA1 CYP46A1 NEU1 AKR1C4 CENPI HNRNPD UBE2V2 RARG H2AC14 NLK HACL1 CLSPN RAB15 SUN1 CALM1 CAPN1 H2AZ1 PCGF5 AXIN2 PEX14 PSMA2 IKBKB NUP155 CAMK2G MYL4 NUP42 SLC9A1 USP7 IKBKG SDC3 NFKB1 CDK1 PDHX SHC1 PRKACA TRAF3 COL4A1 PAK3 CTSK PSMB7 POLR2H CAMK2D PSMD11 IFT52 MATN4 THBS2 GPX6 PAICS TRIM13 COL6A2 ROCK1 SLC44A5 DGKA HPS1 RARA LONP2 MPRIP PTGES3 RAB11FIP3 NEIL2 EPB41 IP6K3 SESN2 SPCS3 ATP5F1E CTNNB1 TAF4 F8 RPL27 PLEKHA6 NAT8 CDKN2D DNA2 ACTB ATM LAT SGPP1 APOC4 EXT1 DLL4 BBS5 SET DHCR7 STAT3 ANG SNRNP40 RPS19 MYLK ITPR1 PSMB5 ATP2B4 NOS1 TECRL ACTR3 MDH2 MAPK10 SEC23IP NAAA CHRM3 RAC1 GPC4 GGT7 PSMD3 ATRIP NCAM1 RFC4 KCNH3 ITCH HSPA9 NOX3 EYA3 DLG1 HDAC3 SLC38A9 ADRA2C GNGT2 H2BC11 CXXC1 CBX4 KIF21A H4C8 LAMTOR2 POM121C NOD1 GRIN2A PSME3 CHRNA3 EME2 GMNN GNB2 VAMP8 PRELP MAPK13 SLC19A2 PLEC RBBP8 SNU13 TP53 PNPO POLR2D ANAPC5 FCGR1A ZNF143 SRC CYP2U1 NAPA KCNJ3 TNRC6C H4C15 COPA UBC TRMT112 PIK3R2 POLE2 SLC67A1 TNFRSF9 ONECUT1 SEC24A CDKN2B KIF2A SKI POLE3 IGF1R DDB1 CEP250 VPS51 TUBAL3 CDK7 GTF2A1 PDE4D FGF18 POMC AVP TRIM5 GNG11 PSEN2 PRPF19 MCM4 KREMEN1 STAT4 STAT5A RBBP4 H4C11 TIMELESS NFKBIA HDAC1 H2AC18 KIF17 PAPOLA GSTT2 FZR1 CITED2 H3-3B LPL COL1A1 NRBF2 RPS27A WNT5B UCHL5 FN1 PITPNM3 PRKCD TIMP2 UGT8 UBE2D3 GOLGA5 PIAS4 GRB2 TERF2IP PAK1 MRPL34 SCFD1 MYO10 COL2A1 PPP2CB MIGA1 SRSF1 CDH8 NCOA1 UGT1A1 POLH MFAP4 PSMF1 GNMT CD79A GNG10 KAT5 TIMM10 PGLYRP2 TAS2R46 TUBB3 ELOA2 EHMT2 GSTM2 PSMD5 GNG7 TUBB4A CUL1 APBB1IP POLR3K COPE AQP7 SEC23A DEFB121 PCNA NR1H2 KL PSMC6 ARNT RPS6KA3 KRT85 FRS2 POLR2K GAPDH TUBB2A GNG12 PHC2 UBB TOP3A CCNH PDPK1 CPSF4 POLR1E SCO1 SLCO4C1 NRAS NRIP1 LRP6 POLR2I TOMM40 NDUFS4 SGPL1 PPP2CA ERCC4 PSMC1 PPP1R13L MAPK14 NR1H3 ATP6V0A2 MYH11 OPRK1 UBE2D1 ZBTB17 H3C7 PSMD8 PPP2R1A ARHGEF7 NCOR1 PHB1 IDUA ABCC5 SLC25A6 EPHB3 IL17F SLC1A1 IFNAR2 PEX2 TCP1 MAML1 PSMB6 SORT1 H4C3 KAT2B SIRT3 CARM1 ABCC6 PRNP ACBD7 IMP4 POLR2E TUBB1 H3C13 HSP90AB1 RAB5C DENND1A VEGFA CACNB2 TUBA3D UBE2L6 PLA2G15 PLA2G4A PNP SEC22B RPL18A PSMA7 ST3GAL3 CLTA CYP7A1 PSMA5 RPS5 MUC5B ALPP IGFBP3 PRKAB2 COL21A1 SKP1 COL6A1 FURIN
Column: medi-104-e44002-s001.xlsx-Supplementary_table_6-Gene_33

Genes (497): ELMO2 H3C4 AFDN BIRC5 KRT7 OS9 NPM1 NUDC SOD1 YWHAQ H2AC20 IKBKE CNDP2 LNX1 RNF8 SOS1 EIF3H ACTG1 PSME1 COX4I1 DECR1 DEFB134 CLTA FCN2 PDPK1 PARD6A CD81 NUP155 HIF1A TP53BP2 PPFIA2 DYNC1I2 OCRL FBN3 TAB3 COL8A1 TUBB2B SRD5A2 CXCL8 CEBPB TAF4 PRICKLE1 PSMD3 DLG3 HIF3A ABCD4 HMGB2 YWHAE SUPT4H1 RAB5C TRPM6 NUP62 RIPK2 BCR PSMC1 TPI1 GNB2 EXOC1 SEH1L CDK7 PSMB5 AIMP1 ORC5 NUP58 DYNC1I1 GALNT12 COP1 UBC CHRM4 DHH H2AZ2 FOXA3 CDKN2A CASK GGT5 CACNA1C ADHFE1 AP4B1 PSMD7 USP14 FRS2 PSMD5 COL14A1 PRKX PDGFRA ACOT8 LGALS3BP SRD5A3 INPPL1 DLX5 TRDMT1 GJC1 CITED4 ANGPTL3 BOLA2 PCNA PRXL2B NDUFS8 CSK WNT5A CUL7 PSMC6 CTU2 SIRT5 TUBGCP3 DOCK1 GRIN2C POLR2D PRKCQ POLR2F USP45 IKBKB FAS CBX6 LOC102723407 GRK2 TESK1 MYB GABRB2 TM7SF2 MUC17 IFI16 FAM20A MUTYH PDGFC PSME4 H2AC16 KIF26A PSMD14 PSMF1 ORMDL1 LTBP3 FBXW10 APBB1IP SNCA COL12A1 PAK1 KDELR1 ARSJ RPS15A LNPEP UBE2D2 POLR3D COX16 H4C15 ABCA2 H4C11 HEY1 SKP1 BABAM1 SMAD3 APOB TGFB1 AP4M1 VTI1A FXYD2 H3-4 DGKG BCL10 NUP85 AREG TUBAL3 PI4K2B FGF10 ARPC1A CDIPT COG5 FGF14 RPS6KA1 EPHA3 NEK6 CHMP4B G6PC1 COL6A5 H2AC6 KIF2B NR3C1 PIK3R3 POFUT2 POLD4 NUP54 ARHGEF39 RPL18A SAT1 CHEK1 SDC1 PPP2CA POM121 PSMA2 RPA3 PPAT SRP54 RAD51C CYP24A1 VCP GLB1L NUP153 PNLIP EEF1E1 ROCK2 FURIN TRIM22 LAMC1 FABP12 LBR THBS1 MSH4 SLCO2A1 RUVBL1 KPNB1 NUP160 CDK9 RTEL1 ACOT1 ROBO1 TBL1XR1 PIK3R1 DDX49 NT5M PSMA3 PTGIS YOD1 COPS5 REEP3 LAMB2 UBE2D4 PPP2R5A ALDH1A3 GTF2H1 HRAS CD163 UBE2V2 COL6A2 KAT2A MORF4L2 FGF23 YWHAZ HSP90AA1 PSMA5 CNTRL PSMA6 VEGFA MLH1 KRAS CMC2 ERCC3 COL6A1 RANBP2 AMACR FXYD3 GBA1 MAPKAPK3 NUP37 HEXA RAB40B STK11 HSPA2 AKT2 KCNMB4 MAPK10 PSMC5 TGS1 VAMP7 POLR2K ABL1 ACTR1B TUBB4A PPP2CB HDAC11 SATB1 SEM1 TAS2R39 ATM LOXL1 BEST2 KCNA3 CCNK BGN TP53 MRE11 NDUFA5 MRPS25 CPAP BANF1 MFN2 STXBP2 ARFGAP1 BST1 PSMB7 SLC37A4 ANAPC1 KAT5 GNG13 TUBA1C MAG GP1BA H3-3B DNM1 MAPK1 EIF4B POM121C EED NAPB PSME2 MED1 SRSF2 COX17 GATA3 ACOX2 MFNG DCD GPAT2 NUP98 UCHL3 CHD9 RPS6KA6 FKBP9 PSMD9 SF3B1 CCNA1 RHOV MYH2 H4C14 RAB5A CDK8 NCAN ANXA6 RPL23 HNRNPC PSMD11 UBA52 SYK YWHAB PSMA8 RFC4 SEC22C PLPPR2 PROKR2 TUBA4B RPL22 NUP35 ARHGEF2 ORC2 POLR1E H3C15 PLCB3 RASA1 TIAM1 PYGO1 AMER1 ANAPC15 UBB MAPK9 GSTA1 PTK6 POLR2H RBL1 HRH2 ACY1 ADCY5 TUBA1B CD36 CCT3 PSMB6 RDH10 PSMD8 USP9X CHMP2A NDUFB6 CLIC2 RMI2 PCGF2 DEFB106A TUBA4A PLA2G3 H2BC15 CDH12 TERF2IP RAP1B ATP8B1 SLC1A2 TUBA8 TAF8 GBF1 MAPK3 PSME3 MECOM EAF1 PSMD10 FGA ADAR PSMB2 ACP3 HAL PPP2R5E EXO1 PDCD7 SLX4 GNGT1 GNG12 MAP2K1 RAB8A CXCL10 TATDN2 EPHA4 RNF146 DDB1 GPX3 FNTB XRN1 DCP1B BTG1 TPM2 CYP4V2 RPL21 TBP CENPT SCN1B GZMB HLA-DQB2 WDR33 TAF1A AXIN1 RAB1A PGM1 GNB4 NUP205 UBE2V1 NUP42 PRKAG1 PSEN1 HACD2 IL12A AQP3 NUP43 SCN3B LYN THRB GNAS TUBB1 PPP3CA RPS16 PPP2R5D ATP6V0C FGF17 NEDD8 CCNH PIK3CD MEMO1 MED23 SMAD5 RPS27A ACE2 TAF1D KCNJ10 TACR1 GABRB1 CHST14 GLE1 RUNX1 H2BC5 AKAP9 SEC13 AGA PLCG1 AGBL4 CARM1 LAT CCZ1 CUL4B CREB1 DBNL MED18 ACER1 PSMA1 SLC26A4 MAPK14 H2AZ1 H3C10 ATF6 ADAMTS5 IAPP ACTN2 TAF3 POLR2L SLC40A1 SPP1 IPO8 DPM2 MDM4 KMT2D HSPA1B BARD1 NUP133 RPS6 ST8SIA2 VAV3
Column: medi-104-e44002-s001.xlsx-Supplementary_table_6-Gene_34

Genes (477): DSG2 PSMA3 GPX1 EIF4G1 PSMB5 PSMB2 COPZ1 ATG101 CLDN17 SLC26A3 LZTFL1 TAS2R43 UVSSA EGFR GTF2B FGFR2 RXRA AKT2 PANK3 RPA3 PSMC1 BOLA2B PDE3B H2AC6 RBX1 FGF18 HSPD1 TUBGCP6 INPP4A TOP3A POLR2F MTOR ZNF839 HSPA8 APOA4 ATP2B2 SMAD7 GNG4 DISP2 UBB ATXN7L3 COLGALT1 TCF7L2 PSMC6 RAB9B PIK3R6 PSME2 GNB1 AP1M2 COL6A2 PPP2R1A IKBKB SLC25A6 HAUS8 EEF1A2 ERLIN1 H2BC15 ECSIT TAF1A PLD2 DEFB135 RPTOR UNG ORC4 NCBP1 CRB3 H4C14 CBR1 PSME3 NUP58 VWF PPP1R12A C5 HNRNPC CPSF4 RPGRIP1L CCNT1 ARCN1 CALR FBL VAV2 NCALD ITGB1 USP2 RPS2 MAPK8 COL4A4 HGF RAB4A EIF3M ADCY7 GUCY2C ATP6V1E1 SKP1 PPP3CB H1-4 TNFRSF14 IKBKG AP2A2 GLUD1 KLB KAT5 PAFAH1B2 EIF4EBP1 CREB1 HSPA5 TBL1X FKBP1B RAD1 ELOC H4C12 NDUFB8 PANX2 HEXB IL12B GSTA2 RAMP3 GTF2F1 SLC11A2 IFT172 APH1A TBC1D4 ADCY1 SLC29A2 MDM2 PSMD8 HBEGF H2AC8 CDC16 NPM1 TLN1 DLAT RAD9B ATF7IP DUT GNGT2 MAP2K1 CASP3 MUC3A TNS3 KAT2B GNA15 POLR2H PFKFB4 ADAM17 PDE4A NCF2 TGOLN2 COL10A1 PPEF1 FABP6 H4C16 H2AC20 H2BC12L AGO2 KCNJ12 CYP39A1 NFKBIB RPL5 TCTN3 PLD4 WAS UBC PGLYRP4 NEK7 FOLH1 USP1 ERCC5 TBL1XR1 DCTN5 INSM1 CHEK1 MYL6 PPT2 POLE SEC13 MTTP POLR2G RPS25 FAM120B PDE1A LRAT KEAP1 KIF2C HSD17B4 USP22 SBF1 CDC73 H2BC5 FADD JAK1 MTA2 NQO2 GATAD2B COL4A5 POLR1C MDGA2 PSME1 TMEM115 ATF2 IRF3 PTAFR FANCD2 NUMB TAF1B TP53 ATP5F1B B3GLCT KRAS GFRA1 GPC5 TIA1 HDAC8 PRKAR1B SPCS3 PSMF1 EZH2 THEM4 LIG4 KRT71 GNG5 RFC3 ARFRP1 ATF1 GNG12 GLI3 ATP6V1G2 PREB GJD3 CLEC2B CDC20 YWHAQ GNAO1 PTHLH PTPN1 MMP3 ADAMTS14 NUP85 NUP62 RBPJ NUP98 PSMD4 MLYCD NR3C2 EXOC4 YWHAZ RPL18 PPP3CC PFDN5 THEM5 BCAP31 GPX5 PRKAB2 SMURF2 SHANK1 COQ10A MPDU1 FGD4 PIK3CB MAPKAPK3 PSMD14 INPPL1 PSMD7 COL5A1 PTCD3 GATA2 COL9A1 ORC2 PSMA6 HSPA1A TNRC6B CXCR6 RPA2 INCENP MAP3K7 PSMA2 RIPK2 GSTT2B PSMD3 PMM2 ZMAT5 CACNB4 ACTN2 DSCAM EPN1 ATR SEM1 H3C4 PPIA SEC24D PNPLA7 PLD3 GPC6 ITPR1 KIF25 NUP42 NLRP3 KCNA2 GNG11 ADAMTS3 ARF1 H2BC11 NFATC2 LMNB1 PGR SNRNP25 H2AC21 PTCH2 DMPK RPL23 NUP35 FEN1 GAS6 TRIM45 TUBA4A BIRC2 ADCY5 AKAP9 SYT1 NDST3 ALG2 RNF135 ORC1 PSMA1 KCNK1 AKT3 TERT PRKCD EAF2 PPP2R5B PPP2CB SLC39A8 TRPC7 DMD E2F1 ENO2 TFDP2 DMAC2L RPS27A FGF4 POLR2A NUP54 KDM6B PYGO1 DNM1 GNAI2 RBM28 GGT1 SDC2 NUP205 POM121C SYK PIK3R1 TANK NGEF SNCB KIF3B SLC15A3 EFEMP2 H2BC1 CHRM2 OR4K2 MCM7 YES1 MBL2 H3-4 FGF22 WFS1 POM121 MYO18A OPTN PPP2R5D UBE2D1 ATG4D GOSR2 UGT1A4 ARSJ HOXA2 TRPM3 ACHE EXTL1 PIK3CA CRYAB EIF4E NUDC POLK ARHGEF6 RAP1A HEYL NR1D1 TAF10 CCNE2 CACNG2 GRB2 INO80 PPP2R5C PSMB7 TMEM219 ALG1 RPS19 DEGS2 FGB CCNA1 HRAS BRK1 RAB13 SUMO3 PLA2G2A PUS1 KISS1R H4C8 CAPZA1 NUP43 COG1 GCKR TPM2 PSMD11 EME2 SUMF2 PSMA5 DEFB105B TUBB3 KLRK1 ARID2 APBB1IP NUP88 STXBP1 KSR2 UBE2M EPHB4 YWHAE SLC66A1 CAV1 MCCC2 PON3 GTF2H3 FCGR1A LEO1 TXNDC5 CAMK2D PUM1 PLXNC1 PPFIA4 CLTA RELB NEK9 SERPINA5 B4GALT2 CCNT2 POT1 RAD51C COL8A1 COX7B ARHGEF10 PSMD9 APIP PPARG PSMB6 HLA-DQA2 NGF CAMK2G NECTIN1 ACTB PLCB4 RNF103 HAUS4 ATP1B1 GK CNOT8 RNMT NUP50 RAD23A TUBB4B DPY30 COPE EXOSC8 NCOR1
Column: medi-104-e44002-s001.xlsx-Supplementary_table_6-Gene_35

Genes (461): NUP54 SOX7 GRB2 PSMA1 MYL12B RAB5A ATF2 RPP30 MED17 TDG RPS27A ELMO1 PLA2G4A TUBA3E INPP5K TUBGCP2 PSMA3 UBE2N SLC6A12 TXN ABRAXAS1 TNFRSF10A POLD4 HTD2 SMARCA5 NUP58 CNKSR2 PHF5A S100A9 FYTTD1 PSMB7 NR4A2 NDUFV1 POLR2G HGSNAT PHACTR2 CHST6 FLT3 RPS3 ZW10 PSMA2 ARHGEF16 PRTN3 TUBA1A PCM1 PFN2 TERF2IP CDK8 SETD1A VAV1 ABCB6 DCTN2 SUMO2 ATP8B2 MED1 POLR2L ADAM17 PHC2 PLA2G4C NUP37 KAT5 JOSD1 CUL5 KLRB1 SRC GOSR1 CXCL8 COL7A1 ARHGEF18 SORBS1 NUP50 PSMD10 CYBA RNF181 PSMF1 PLCB2 SSC5D SNAPC1 RANBP2 RAPGEF3 SYCE1 HES1 CAMK4 MAPK14 FGFR4 NUP133 MEIS1 EMILIN3 GUCY1B1 CD207 ATG4C B3GNT2 RHO GFPT2 TUBA4A COL8A1 ME3 GTF2B PON2 UBB THSD4 MNAT1 APOA5 ITGA5 SCOC PTPN11 TBC1D10B PLA2G2E RPS4Y1 KPNA2 TAF6 GNA13 SKP1 RBX1 H4C8 CCNH PUS3 CCL19 CTNS DEFB136 H2AJ ABLIM3 NOTCH1 STARD5 ATP6V1E2 GNG2 POLR2B NEDD8 NUDT18 LRP1 ALDH3B2 FGF18 CEP89 POLR2H NSF CDC16 GSN RMI2 AKAP10 NOD1 COL1A1 STAT1 CNTN2 FAN1 RCHY1 GSTM1 TUBA1B TP53INP1 AKAP9 PSMA6 POLD2 GPX1 UBE2I SEC13 TBC1D25 PSME2 PSME3 CEP43 COG7 POM121 CRH H2AC4 PSMC5 UBC MLN FDX2 HARS1 CBL KIF20A RMI1 KDR HLA-B MAFA H3C8 H2BC1 MAPT GALNT6 NXF1 PAN3 FGF23 VAMP7 ACVR2B LAMA5 HELZ2 PSMD3 HSPA1L PTPRK CALM1 MYO5B TNFRSF1A GPC6 TYW2 FUT8 PDE3B GNGT1 RPL31 DAB2IP ARSI RFC5 ARPC1B LAMA2 CHKB PSMA4 PSME1 NUP214 NEK2 PRMT3 FGFR1 RAC1 KAT6A BIRC2 POLR2I XPO5 MADD SAR1B PSMD14 RAD9A ADRA2C ACTN2 SPOP AKT3 FSHB ARRB1 ARL6IP5 CDK2 H4C16 KDM2B GSTT1 SP1 GDAP1 GBP2 BET1 SPHK1 CDC25C NDUFA10 NANS MSN TUBG1 WWP1 CTSD FZD3 RAB9A U2AF2 OXT PPP2R3B UTP4 APOC3 TUBB4A SERP1 MAPK8 CACNA1D CDKN2A TUBA3D SERPINB2 SEC31A SEH1L BCL2L11 CYP2U1 TNRC6A RLN2 NUP62 PSMC1 NUP107 FMOD PSMD11 RAD17 HSPA8 PSMA5 CCNA2 RPS19 OASL DOCK1 ACBD6 ADGRE5 NBN POR MRPS31 KCNG2 GTF2H2 CACNB3 SUPT16H XPA XAB2 BLOC1S1 H2AC19 JUNB MMACHC UBA52 CENPM RAE1 SHANK2 THEM4 VAMP3 CBX8 PLCB3 TLR3 OR10A5 PARP2 FGG CASP7 CCND3 KRAS SLC39A5 MRPL35 COX5B RPL18A PSMA7 ARHGEF4 DYNC2LI1 IKBKB AIM2 PSMB2 HEY1 H2BC21 GNB4 IREB2 IL4 GABRB3 ADAMTSL3 MAPRE1 SMC3 DEFB106B H2AC6 PPRC1 CLDN8 PRKCA PRKCE ADCY6 CEP250 FBXW11 NAPB ATP1A3 VRK3 ADCY7 TRIM2 ADCY5 H2BC12L ITGB4 NDC1 SERPINH1 RPA1 CDK4 SEM1 MAP3K8 HMGCS1 H2BC12 ERBB3 FGF5 TAF1D NUP43 YWHAB HDAC6 KNL1 DTX1 RUVBL1 LAMTOR4 MYO9A RPS10 ORMDL3 PCSK6 EXOSC3 DERL1 EPB41L1 DAXX POM121C ALOX15 SNX9 GRIA2 H2BC11 PSMB4 AAAS LDHB RAD50 SLCO3A1 GABBR2 UBA5 FABP9 COL19A1 ITPR2 TUBA8 COL25A1 SALL4 ST6GAL2 ENPP7 MCRS1 IFNA21 AP2M1 PIGK PPP2CA PIP4K2A TAF7L MAP2K6 WWOX RPS6KA1 ORAI2 CYP2D6 EP300 HNRNPF DCTD CYFIP1 SLC11A1 H3-3A COPS2 GNG7 PRKAB2 PSMA8 RING1 KIF3B CSGALNACT2 EIF2B2 FLOT1 RELA TAS2R20 SH3GL2 ORC4 FOXO3 GSK3B CCND1 INTS14 ATP6V0D1 OPRD1 CYP26C1 SNAPC5 H3C13 ACTN3 C2 UBA7 PPP2R5D CAMK2A ERCC4 PSMB5 PTPN6 RASA1 RAF1 PSMB6 RPL35 CLTA PRKAA1 B4GALT6 PXDN BAAT PPIP5K1 INPPL1 GNAO1 BRAF TNRC6B PLCG1 NUP35 CUL1 SYNE1 TUBB8 HRAS MTHFD1L TIMM8B SLC17A6 NGEF SNRPF HDAC1 TUBA3C STAT3 FXYD3
Column: medi-104-e44002-s001.xlsx-Supplementary_table_6-Gene_36

Paper: PMC12384828 (part 7 of 21)
